Source: Rummagene, which extracts columns of genes from supplementary tables. Genes are given as human symbols even where the study used another organism, and not in the table's order.

Genes (7): APOD COL1A1 COL3A1 COMP GAPDH IGFBP2 POSTN
Column: CPR-58-e13818-s005.xlsx-补充表1-Unnamed_0

Genes (458): A2M ABCA10 ABCA6 ABCA8 ABI3BP ACAN ACKR1 ACKR3 ADAM12 ADAMTS2 ADAMTS6 ADAMTS9 ADGRL4 ADH1B ADIRF AEBP1 AKAP6 AMD1 ANTXR2 AOPEP APCDD1 APOC1 APOD APOE AQP1 ARHGAP29 ARL15 ARL4C ARRDC3 ASPN ATF3 ATOX1 BASP1 BCAM BGN BMP1 BNC2 BRD2 BST2 BTG1 BTG2 C11orf96 C1QTNF3 C1QTNF6 C1R C1S C2CD4B C3 C7 CACNA2D3 CADM2 CALCRL CALD1 CCDC80 CCL19 CCL2 CCN5 CCNL1 CD34 CD44 CD55 CD74 CD9 CD93 CDKN1A CEBPB CEBPD CELF2 CERCAM CES1 CFD CFH CHD1 CHPF CHRDL1 CKAP4 CKB CLDN5 CLEC11A CLEC3B CLU COCH COL11A1 COL12A1 COL14A1 COL15A1 COL16A1 COL18A1 COL1A1 COL1A2 COL23A1 COL24A1 COL3A1 COL4A1 COL4A2 COL5A1 COL5A2 COL6A1 COL6A2 COL6A3 COL6A5 COL8A1 COMP COPZ2 CPE CPXM1 CRABP1 CRYAB CSF3 CSRP2 CST3 CTHRC1 CTSC CTSK CTSL CXCL1 CXCL12 CXCL14 CXCL2 CXCL3 CYBRD1 CYP26B1 DCD DCHS2 DCN DDX5 DKK2 DNAJA1 DOCK4 EBF1 EDIL3 EDNRA EFEMP1 EGFL7 EGR1 EIF1 ELMO1 ELN EMCN EMID1 EMILIN1 EMP1 ENPP2 EPAS1 ERG ETS2 F10 F13A1 FABP4 FAP FBLN1 FBLN2 FGF13 FGFBP2 FGL2 FHOD3 FKBP10 FLT1 FMO2 FN1 FOS FOSB GADD45A GADD45B GEM GGT5 GJA1 GLUL GMDS GNG11 GOLM1 GPC3 GPC6 GPNMB GPX3 GPX8 GRIK1 GSN GXYLT2 H2AZ1 H3-3B HAS2 HES1 HLA-B HLA-DPA1 HLA-DPB1 HLA-DRA HLA-DRB1 HLA-E HMCN1 HMOX1 HPSE2 HS3ST2 HSP90AA1 HSP90AB1 HSPB1 HSPD1 HSPE1 HTRA1 ICAM1 ID1 ID2 ID3 IER2 IER3 IER5L IFI16 IFI27 IGF1 IGFBP2 IGFBP3 IGFBP5 IGFBP6 IGFBP7 IL1R1 IL6ST INHBA INTS6 IRF1 ISLR ITGA6 ITGB1 ITM2A JUN JUNB JUND KAZN KCNMA1 KDELR2 KDELR3 KDM6B KIAA1217 KIF26B KLF4 KLF6 KLF9 KMT2E LAMA2 LEPR LGALS1 LGR4 LIMCH1 LRRC15 LRRN1 LSAMP LSP1 LTBP4 LUM MAFF MAGI1 MAMDC2 MAN1A1 MAP1LC3B MARCKS MAST4 MAT2A MATN4 MCL1 MCTP1 MDK MECOM MEF2C MEIS2 MFAP2 MFAP5 MGP MGST1 MIDN MMP11 MMP14 MMP16 MMP2 MMP23B MT1A MT1E MT1M MT2A MYC MYLIP NAMPT NBEA NBL1 NCKAP5 NEDD9 NEGR1 NFE2L2 NFIA NFIB NFIL3 NFKBIA NNMT NOVA1 NR4A1 NR4A2 NREP NRG1 NRG3 NTRK2 OGN OLFML2A OLFML2B OPCML OSBP2 OST4 OSTC P4HA3 P4HB PALLD PALM2AKAP2 PAPPA PCDH15 PCOLCE PCOLCE2 PDGFD PDGFRL PDK4 PDLIM1 PDLIM7 PECAM1 PHLDA1 PI16 PID1 PIEZO2 PITPNC1 PLA2G2A PLAC9 PLIN2 PLOD2 PLPP3 PLVAP PLXDC1 PMEPA1 PNRC1 POSTN PPIB PPIC PPP1R10 PPP1R14B PPP1R15A PRDX4 PREX2 PRKCH PRKG1 PRNP PRSS23 PTCH1 PTGDS PTGS2 PTH1R PTMA PTN PTPRB PTPRD PTPRM PXDNL RALGAPA2 RAMP1 RAMP2 RAPGEF4 RARRES2 RASD1 RCN3 REV3L RGS16 RGS2 RND3 ROBO2 RRBP1 RSRP1 RUNX1 RYR2 SASH1 SAT1 SCARA5 SCX SDC1 SDK1 SEC61G SELE SELENOP SEMA3A SEMA3C SEMA4A SEPTIN11 SERF2 SERPINF1 SERPING1 SERTAD1 SFRP1 SFRP2 SFRP4 SH3BGRL3 SLC22A3 SLC2A3 SLIT2 SLPI SNED1 SOCS3 SOD2 SOD3 SPARC SPARCL1 SPON2 SPRY1 SPTBN1 SRGN SSH1 SSR3 STC1 STMN2 SULF1 SULF2 SVIL SYNE2 TACR1 TAGLN TANC2 TBX3 TCF4 TENM3 TFPI TGFBI THBD THBS1 THBS2 THBS4 THY1 TIMP1 TIMP3 TLE4 TM4SF1 TMTC2 TNC TNFAIP6 TNN TNXB TPM1 TPM2 TPM4 TRPS1 TSC22D3 TSHZ2 TSPAN8 TUBB4B TWIST2 TXN TXNIP UBC VKORC1 VWF WIF1 WTAP YBX3 ZBTB20 ZFP36 ZFP36L1 ZFP36L2 ZNF385D
Column: CPR-58-e13818-s004.xlsx-补充表1-gene

Paper: PMC12179555
